Gene lists read by software from the paper's tables and supplementary files (Rummagene). Names were converted to human gene symbols, whatever the organism studied; row order is not kept.

Genes (15): P2RX6 P2RY11 P2RY1 P2RY13 P2RY4 P2RY14 P2RY6 P2RX7 P2RY12 P2RY2 P2RX5 P2RX4 P2RX3 P2RX1 P2RX2
Column: v1.xml-TEXT_BOX_1_TABLE_I-Agonist_Rank_potency

Paper: PMC3669669
